Gene lists read by software from the paper's tables and supplementary files (Rummagene). Names were converted to human gene symbols, whatever the organism studied; row order is not kept.

Genes (5): MC3R, MC1R, MC4R, MC2R, MC5R
Column: fendo-04-00009.nxml--Receptor
Caption: Table **2**  In vitro effects of MRAP on melanocortin receptors, based on data derived from Metherell et al. (2005) Sebag and Hinkle (2007, 2009a, 2010), Chan et al. (2009b) and Cooray et al. (2011)MC1RMC2RMC3RMC4RMC5R

Paper: PMC3567503
